Paper: PMC9874007
Gene lists read by software from the paper's tables and supplementary files (Rummagene). Names were converted to human gene symbols, whatever the organism studied; row order is not kept.

Column: DataSheet5.docx-0-Symbol
Caption: Click here for additional data file
Genes (8): GHR, MEF2C, MSTN, MYF5, MYH1, MYOD1, MYOG, TBP

Column: DataSheet5.docx-3-Correlation_p-value; DataSheet5.docx-4-Correlation_p-value
Caption: Click here for additional data file
Genes (7): GHR, MEF2C, MSTN, MYF5, MYH1, MYOD1, MYOG
